Paper: PMC8124983
Gene lists read by software from the paper's tables and supplementary files (Rummagene). Names were converted to human gene symbols, whatever the organism studied; row order is not kept.

Column: sensors-21-03194.nxml--Dimension
Caption: framework. This dimension, along with other ones addressed throughout this Review, are summarized in **Table 1**  Design dimensions considered in this ReviewD1D2D3D4D5D6D7D8D9D10D11D12D13
Genes (7): ACKR2, MAB21L3, CENPX, DIO3, UBA7, USE1, DIO2
